Paper: PMC4882107
Gene lists read by software from the paper's tables and supplementary files (Rummagene). Names were converted to human gene symbols, whatever the organism studied; row order is not kept.

Column: v1.xml-Table_I-Gene_Symbol
Genes (17): ACE, ACE2, ADAM10, ADAM12, ADAM15, ADAM17, ADAM33, ADAM8, ADAM9, CORIN, DPP4, FURIN, MMP14, MMP17, PRSS8, ST14, TMPRSS6
